Paper: PMC11573681
Gene lists read by software from the paper's tables and supplementary files (Rummagene). Names were converted to human gene symbols, whatever the organism studied; row order is not kept.

Column: pnas.2407096121.sd02.xlsx-Dataset_S02-Dataset_S02_The_list_of_marker_genes_for_each_cell_type
Genes (498): ACTA2, ACTG2, ADA2, ADAM28, ADAMTS2, ADCY4, ADGRE3, ADGRG3, ADORA3, AHR, AIF1, ALDH1A1, AMBP, ANKRD55, AOAH, APLN, APOD, AREG, AURKAIP1, AXL, B3GAT1, B3GNT7, BANK1, BATF, BCL11A, BCL6, BIRC3, BLK, BTLA, C1QA, C1QB, C1QC, C3AR1, CALCRL, CAMK4, CAV1, CBLB, CCL15, CCL17, CCL20, CCL22, CCL3, CCL3L3, CCL4L2, CCL5, CCL7, CCR1, CCR10, CCR2, CCR3, CCR4, CCR5, CCR6, CCR7, CCR8, CD14, CD160, CD163, CD19, CD1A, CD1C, CD1D, CD2, CD207, CD209, CD22, CD226, CD244, CD247, CD248, CD27, CD274, CD28, CD300C, CD300E, CD300LB, CD302, CD33, CD37, CD38, CD3D, CD3E, CD3G, CD4, CD40, CD40LG, CD44, CD48, CD5, CD6, CD68, CD7, CD72, CD79A, CD79B, CD80, CD83, CD84, CD86, CD8A, CD8B, CD96, CDH1, CDH5, CEACAM1, CEACAM8, CEP78, CFLAR, CFTR, CHCHD2, CHGA, CHGB, CLDN11, CLDN5, CLEC10A, CLEC14A, CLEC17A, CLEC4C, CLEC5A, CLEC7A, CLEC9A, CMA1, CMKLR1, COL16A1, COL1A1, COL1A2, COL3A1, COL5A1, COL6A1, COL6A2, COL6A3, COXFA4L3, CPA3, CPNE3, CPNE5, CPVL, CR2, CREM, CRLF2, CRTAM, CSF1R, CSF3R, CTLA4, CTSB, CTSK, CTSS, CTSW, CX3CR1, CXCL13, CXCL3, CXCR1, CXCR2, CXCR3, CXCR4, CXCR5, CYBB, CYYR1, DCN, DEFB1, DERL3, DNASE1L3, DSTN, EAF2, ECSCR, EGFL7, EMCN, ENG, EOMES, EPCAM, ESAM, EVI2B, FAM114A1, FAP, FASLG, FBLN1, FBLN2, FBN1, FCER1G, FCER2, FCGR2A, FCGR3A, FCGR3B, FCN1, FCRL1, FCRL2, FCRL3, FCRL5, FCRL6, FCRLA, FGFBP2, FKBP11, FKBP15, FLT1, FLT3, FOXP3, FPR1, FPR2, FSCN1, GADD45G, GATA2, GATA3, GFAP, GJA4, GLCCI1, GLT1D1, GNLY, GPNMB, GRAMD1A, GZMA, GZMB, GZMH, GZMK, GZMM, HAVCR2, HDGF, HLA-DOB, HLA-DRA, HMGA1, HPGDS, HYAL2, ICOS, IDO1, IFITM2, IFNG, IFNGR1, IFNGR2, IGLL1, IGLL5, IKZF1, IKZF2, IKZF4, IL10, IL12B, IL12RB2, IL13, IL15, IL15RA, IL17A, IL17F, IL17RB, IL18R1, IL1RN, IL2, IL21, IL21R, IL22, IL23R, IL26, IL27, IL27RA, IL2RA, IL2RB, IL2RG, IL33R, IL3RA, IL4, IL4R, IL5, IL6, IL6R, IL7, IL7R, IL9, IRF4, IRF7, IRF8, ITGAE, ITGAX, ITK, ITM2A, JAM2, JCHAIN, KCNA3, KDR, KIR2DL1, KIR2DL2, KIR2DL3, KIR2DL4, KIR2DS2, KIR3DL1, KIR3DL2, KLRB1, KLRC1, KLRC2, KLRC3, KLRC4, KLRD1, KLRF1, KLRG1, KLRK1, KRT17, KRT18, KRT19, KRT5, KRT8, LACC1, LAG3, LAMP3, LAT, LAYN, LCK, LEF1, LILRB3, LILRB4, LIM2, LOXL1, LRRN3, LTA, LTB, LUM, LYZ, MAF, MAG, MAL, MARCO, MAT2A, MBP, MCAM, MEFV, MFAP5, MME, MMP1, MMP11, MMP19, MMP2, MMP25, MMP7, MMP9, MMRN2, MOG, MRC1, MRPL12, MS4A1, MS4A2, MS4A4A, MS4A6A, MS4A7, MSR1, MT1A, MYH11, MYL9, MYLK, MZB1, NCAM1, NCF2, NCOR2, NCR1, NCR3, NES, NIBAN3, NKG7, NMUR1, NOTCH4, NPL, NR4A2, OLIG1, OLIG2, P2RY13, P2RY8, P4HA2, PADI2, PADI4, PASK, PAX5, PDCD1, PDCD1LG2, PDGFA, PDGFRA, PDGFRB, PDGFRL, PDLIM7, PDPN, PECAM1, PFKFB3, PGLYRP1, PHOSPHO1, PLA2G7, PLP1, PLVAP, POGLUT1, POU2AF1, PPP1R14B, PRDM1, PRF1, PRSS1, PTCRA, PTGDR, PTPRB, PVRIG, PYHIN1, RAB42, RALGPS2, RASGRP4, RASIP1, RCAN3, RGS5, ROBO4, RORA, RPL8, RTKN2, S100A4, S100A8, S100A9, S100B, S1PR5, SAMD3, SEC11C, SELE, SELL, SEMA3C, SFRP1, SFRP2, SFRP4, SH2D1A, SH2D1B, SH3D19, SIGLEC1, SIGLEC5, SIRPG, SIT1, SLA2, SLAMF1, SLAMF7, SLC25A37, SLC35F3, SLC38A6, SMPD3, SOCS3, SOD2, SOX2, SPARC, SPHK1, SPI1, SPIB, SSR4, STAB1, STAT1, STAT3, STAT4, STAT5A, STAT6, TAGLN, TBC1D4, TBX21, TCF7, TCL1A, TEK, TESPA1, TF, TGFB1, TGFB3, TGFBR1, TGFBR2, THBS2, THEMIS, THY1, TIE1, TIGIT, TM4SF1, TMEM88, TMIGD2, TNF, TNFAIP6, TNFRSF10C, TNFRSF13B, TNFRSF13C, TNFRSF14, TNFRSF17, TNFRSF18, TNFRSF4, TNFRSF8, TNFRSF9, TNIP3, TPBG, TPSAB1, TPSB2, TRAF3IP3, TRAT1, TREM2, TSPAN8, TVP23A, TXK, TXN, TYROBP, UBASH3A, USP15, VIM, VKORC1, VNN2, VPREB3, VWF, WAS, WNT2, WNT5A, XCL1, XCL2, XCR1, ZAP70
